Paper: PMC9382658
Gene lists read by software from the paper's tables and supplementary files (Rummagene). Names were converted to human gene symbols, whatever the organism studied; row order is not kept.

Column: NIHMS1824955-supplement-3.xlsx-Puf3_targets-Unnamed_1
Caption: were specifically up-regulated in the cth2Δ mutant at the level of translation (Figure 2G; **Table S2**)
Genes (15): MSR1 MRPL44 MRPS17 MRPL27 MRPL32 MRPL23 MRPL39 MRPL10 MRPS9 MRPL20 MRPL12 EHD3 MRPL11 MRPL37 MRPL50
